Paper: PMC5542262
Gene lists read by software from the paper's tables and supplementary files (Rummagene). Names were converted to human gene symbols, whatever the organism studied; row order is not kept.

Column: oncotarget-08-46219.nxml--Gene_symbol
Caption: Two independent experiments were performed using this approach to determine change in TI in **1**  List of the 25 most translationally dysregulated genes in response to 10 μM 5-FU in HCT-116 cellsTranslationally up regulated mRNAsSLC10A5SERTAD2FRKAC005035.1HIST1H2AMANP32BC4orf14KLF7FAM123BMT-ND1C12orf5ZNF502RIPK2HIVEP2GPX2ZNF385BTRIM4MAP3K13C14orf126PLEKHM3MRPS18CCPEB4B3GALT1FAM200AGNPNAT1Translationally down regulated mRNAsCDKL4
Genes (25): PLEKHM3 TRIM4 B3GALT1 CPEB4 FRK MRPS18C ZBED8L MT-ND1 DTD2 HIVEP2 KLF7 CDKL4 GPX2 ZNF502 H2AC17 MAP3K13 RIPK2 NOA1 GNPNAT1 TIGAR ANP32B ZNF385B AMER1 SLC10A5 SERTAD2

Column: oncotarget-08-46219-s002.xlsx-Feuil1-Gene_Symbol
Caption: TI varied from -1.5 to -2.5 and from 1.5 to 2.9 (Figure 3B and **Supplementary Table 2**)
Genes (766): PDP2 UHMK1 EIF1AY CDKL4 CPEB4 COX7B BCL3 RIT1 ZNF672 RPS29 RBM5 ZNF543 CFAP57 MSX1 HOXB9 NDUFAF1 DEGS1 UGT1A3 ADAP1 RNF19B CHTF8 ZP2 NRARP TUBA4A ZNF664 C1orf74 TMEM53 NLGN2 PEX12 LATS2 NSMCE4A L3MBTL3 H2BC11 MRPL45 AGBL1 MTHFD1 C6orf47 TMEM39B WIPI1 MT-ND1 RAB4B C9orf85 ZNF277 INTS2 SEMG1 DUSP8 ZNF75D BBS12 HIVEP3 RPL13 MARCHF8 PAPSS2 NMRAL1 IL13RA2 MAST4 IKZF4 RPS15A ZBTB37 LTA4H UGT1A5 RNF25 AIRIM MTR ZNRF3 ZNF37A BLOC1S4 ZNF217 URM1 VN1R1 ZNF729 YOD1 NUP107 CAMK2N1 ZBED8L ENG NCAM2 TMEM14C TINF2 ZNF618 APEX1 AMMECR1L USB1 CD180 RSL24D1 CPPED1 ZNF629 TARS3 RASSF6 BCL2L13 SLC35E2B CAD DOCK4 MDFI TRIM13 BMPER MTBP SESN1 SIRPD FAM43A NQO1 PTCD3 KLK6 TATDN2 UQCC3 CETN3 EFEMP1 PRSS1 SLC25A22 IDO1 TRIM2 ACAN USE1 LIMS1 AKR1A1 BET1L SESN2 B9D1 PLEKHM3 TENT5A ARHGEF4 TRIM4 ZNF100 PLEKHH1 SNRNP200 SRP68 FAM89B ADPRHL1 GPX2 PHB2 ABL2 CYTIP PDE10A FHIP1A C1orf210 SOCS6 INAVA HOXB13 RFC2 EPM2AIP1 CRACR2A SLIT1 LRP10 SIAH2 DIXDC1 SCARA3 PCNA CFAP251 WNT7B NSA2 RAB17 APPL2 TXNRD3 DNTTIP1 INKA2 CYTH3 KCTD13 ZNF688 CRIP1 VLDLR IL40 OSR1 B3GALT1 MCM3 ZNF614 FIGNL1 HERC6 OPA3 HEMK2 MRPS18C SLC39A5 TMPPE HOXC6 DTD2 FRRS1L NEFM MLH3 ZBTB7C TMEM170A MCRIP1 IRF2BPL ZNF502 NEU3 EPN3 RRS1 TRAM2 HILPDA ETFA DUSP18 GNPDA2 MEGF9 TMEM223 BCL9L NHEJ1 FOXP3 INPP5A CDKL5 RPS5 ZNF619 TBPL2 DYNC1I2 RPS27A FRK SMIM15 CDC42EP1 LRFN1 VPS33A THAP11 CLDN19 RPP14 IQUB ZC3H12C ZNF860 ANP32B DCAKD SNX18 AARS1 TOB2 NCKAP1L PDLIM2 ZKSCAN2 RPS21 TIGAR NLE1 RAE1 WDR77 RIBC1 MSMP FBXO45 MTIF2 WASF2 NSUN4 TMEM81 GPR75 VDAC1 TRANK1 CAVIN3 ST3GAL5 PPP1R15B LMNB1 TMEM150A CR2 TPPP2 ANXA5 ACTMAP CPSF4 HDX NR4A3 DCUN1D3 ZBTB5 ACVR2B EBF4 PIGV ZC3H10 EHHADH LAMP5 LMO4 RHOBTB1 TRIM35 PDE6D TMEM168 CHSY1 ERAP1 FGFRL1 THG1L FANCE CAT BMP4 SLC25A3 TMEM95 ITPRIPL1 PGAP4 MPLKIP LACC1 B4GALT1 ZBTB45 PCBP4 SERPINA9 EIF3M SLC25A43 KLHL15 IFI35 IGBP1 SUSD6 TRAPPC9 PITX2 NOB1 RABGGTB TEFM ADM LRFN3 EIF3E CDC16 NANP PDE9A SMYD3 KLF7 PHF12 C6orf62 YIF1A GCM1 H3C10 PNMA1 ZBTB34 ZSCAN12 HJURP RGS5 FZD5 PURB UGT8 NUDT7 FIZ1 PELI2 MYO3A LANCL3 HNRNPL SFI1 SAMD5 PATZ1 PSKH1 CPTP DTX1 ZNF354B ZNF45 RPL27 PXDN NUDC SYT14 BCAS3 UGT1A1 PPM1K CMTR2 TBCD TRIM62 TNFAIP1 TONSL RFC5 PANK1 PLCG2 RREB1 EDEM3 PLEKHG6 TP53RK KIF5C GALM NIPA1 NINJ1 TOP1 MARVELD1 ZNF25 BOLA1 ZNF699 GNPNAT1 KRT23 ANKRD49 ISCU ACSL1 ZNF560 ZNF668 POLR1H C1orf116 PDSS2 RPAIN EEF1AKMT3 CFAP68 TMEM17 ZNF385B UBL4A REPIN1 GNG10 BAMBI KLHL9 CCDC127 TMEM127 CMTM8 CDCA3 FAM81A SRA1 RIPK2 HMGN4 MEPCE ATP23 KCNRG PPIL6 HPCAL4 SYF2 EIF2B1 GTPBP8 NKX3-1 DPM3 ATP1B3 ANAPC16 CHCHD4 FBLIM1 NKAPD1 UXS1 DBNDD1 PPP1R3B EIF3F FAHD2A DUSP19 MRAS NOA1 TECTB USF1 OR14I1 PSMD13 ZSWIM8 CTDSPL ZNF2 RPL35A POLE ADAM12 RACGAP1 OSTC SLC66A3 SNX31 COPG2 TK1 PDE7B ZNF721 UBXN1 TRIM41 NR4A1 COX19 METTL25B COG7 SERP1 WAS CACNB2 RNF44 RAB3GAP1 CCDC77 PAG1 SGPP1 PRKAB2 RNASEL RPL36 FBXO41 STARD5 OTUB2 CORO6 FGF19 DTD1 DAPK1 YBX3 NOPCHAP1 ATXN7L3B DPH5 HMGN2 HIC2 NUDT9 MTX3 ASF1B TMEM167A NDUFS6 ZFP36L2 SLC35D4 FEM1A SLC60A1 KLK8 RBAK TAF1B SPRY2 PIEZO2 SPRING1 RPN1 TOMM20 ZNF449 SNX12 EFNA3 THADA VGLL3 LIG1 RIN3 SRSF8 GID4 SUSD3 ACAD10 RARG PGBD2 TGFBR2 CCNB1IP1 IRS1 TMEM33 RAB6A HIVEP2 TEX29 ANKS1B ZNF792 TMEM256 CIBAR1 DYRK2 RGMB ZFAND5 ABRACL EIF4A2 BUD23 CYB5D1 SERPINA11 PIK3C2B ZNF394 ANKRD33B NUP85 UGT1A4 TRO NCAPD3 POLR1E PURA LCMT2 FANCA GBA1 CCDC97 NRM EFNA4 METTL3 NUTM1 CCDC92 CLK3 RUBCN HCK KGD4 STAT2 SLC22A8 GPR63 TMEM115 ZBTB43 HMGA1 DIP2A ETHE1 UBN1 FHIP1B KRT80 NALF2 GPN2 KBTBD3 AMER1 PDGFA DUSP14 CIART TTC9C C1orf115 GPCPD1 RGS3 MARVELD2 WARS2 CDK20 MYLIP RHOJ SPATA2L KCNMB3 BBS5 PLCL2 TRIM5 POFUT4 LRATD2 ZBED4 PFKL DTX3L HHIPL1 PSMC3IP PCYT1B KIF2C RASEF ETFRF1 TBC1D22B HOXC4 IMPDH2 BCORL1 FZD1 SLC35D1 WDR49 H2AC17 RPL22L1 UHRF1 RPL27A DNMT1 PEX10 GABRQ DNAAF2 PPARD DUSP6 MEDAG SLC10A5 INPP5D AURKB NCKAP5L MYORG GASK1B PI4KB ACSM3 SOX4 ITGB4 SEC22C ZWINT HNF4A RPIA CTXN1 NR3C1 MAP3K13 MACC1 URGCP SHROOM3 NAT9 HES6 MRPL16 USP30 GATAD1 GABPA ACLY SLC23A3 PRC1 NONO SRSF5 DNAI3 DGKA NCAPH SERTAD2 CORO2A RPL23 BZW2 MID1IP1 RNF11 ANGEL2 MRPS34 VPS11 SLC60A2 FGA CHST6 TYMS ZBTB7A C6orf52 TTPAL ZNF805 ST6GALNAC5 NAIF1 PSMD7 POMK ZNF264 SLC41A1 CPA6 SBK1 LONP1 EIF3G BRMS1L PAQR4 ZKSCAN5 GNG7 C12orf57 TBKBP1 ZNF460 SMIM20 KLHL7 CHMP5 ZNF678 SPAG8 STIP1 CHST3 DPH2 NXPE3 ANAPC13 SOWAHC NBAS MCC MITD1 EOMES THOC6 KLF4 ARRB1 FHL3 EXOC8 TRMT13 DNMT3B CLDN4 TMEM170B RPS16 ARL6IP4 ING2 CRTC3 STON2 ZNF142 AK3 POMGNT2 DACT1 PSMC2 ADPRM RNF122 DEDD2 SYT17 RTL6 IL18 RHOQ LMX1B HVCN1 ST6GAL1 ANKEF1 INPP5E LSS CEP85L PDGFC ZNF48 ZFP41 CISD2 TET3 OXA1L ILKAP RPA1 SNTB2 CPEB2 CEACAM4 TSPAN18 UQCC5 ZDHHC5 THAP4 H2AC4 PLEKHB1 GP1BB MECP2 SDF2 BEX2 TUBE1 SAMD12 BAK1 FAM171A2 NAP1L1 DDIT4L ZNF786 LITAF RPL32 BPNT2 RAP2B NEK8 CEACAM1 LIAS SCARF1 CIPC CCL11 CDK6 FER1L6 FBXL16 MIEF1 EEF1A1 INTS12 RGS10 POLA1 TNIP1 ATXN1L PEX13 TRIM26 DNASE1 SLC25A21 NT5DC1 RFXAP IRF2BP1 MYL6 CRX SIGMAR1 RAB38 PUS3 ALYREF MCM7 AHCY HAUS3 PRUNE1 PIGA ZBTB4 CARS1

Column: oncotarget-08-46219-s002.xlsx-Feuil1-Human_Ensembl_id
Caption: TI varied from -1.5 to -2.5 and from 1.5 to 2.9 (Figure 3B and **Supplementary Table 2**)
Genes (758): OSTC CCL11 ABL2 SLC60A2 HJURP RHOBTB1 THADA PDLIM2 B4GALT1 CAT ZNF668 ZNF385B HIVEP2 FHIP1A ANKEF1 ADPRHL1 FOXP3 LSS NEFM CEACAM4 SNX18 TRO URM1 LMO4 RPP14 ZNF664 RARG YBX3 UQCC5 DEDD2 AK4 HIC2 DNASE1 SMYD3 ZNF614 LIG1 RIN3 ATP23 PSMD13 ZP2 KIF5C KLF7 SLC41A1 TMEM223 VLDLR C12orf57 PEX13 SUSD3 ILKAP IL13RA2 LIMS1 IFI35 FGA NANP RUBCN BBS12 FBXL16 BMPER RAB6A NLE1 PSMD7 SNX12 ACAN CYTIP KLHL7 CFAP57 ANP32B EFNA4-EFNA3 LTA4H FER1L6 RFC2 RFXAP EBF4 NRM ETFRF1 CDK20 WARS2 RPL22L1 GPX2 PSMC2 DACT1 PPIL6 TRAPPC9 GID4 UGT8 ZNF45 EIF2B1 SUSD6 TONSL MEDAG FRK HES6 PGBD2 DCUN1D3 RPL35A NBAS LRATD2 NCKAP1L ADAM12 IKZF4 HOXC6 UGT1A1 MTR RPS21 MSX1 KRT23 FIZ1 NEK8 HVCN1 EIF3F ZNF449 EEF1AKMT3 FBLIM1 MRPL16 SLC25A21 ZSWIM8 MYLIP KGD4 SHROOM3 DNMT1 DTX1 POMGNT2 LONP1 NT5DC1 TMPPE PRKAB2 MDFI ADM NINJ1 PSKH1 TRIM35 C9orf85 HAUS3 TOB2 SYF2 OR14I1 CIPC PIGA HOXB9 NR3C1 APEX1 GP1BB IRF2BPL THG1L FZD1 B9D1 POFUT4 PTCD3 RNASEL ZBTB43 TECTB MARVELD2 RRS1 LRFN1 TENT5A ZDHHC5 SLC25A22 WASF2 TUBA4A SLC25A3 SLC35D1 DGKA VDAC1 SLC10A5 TRIM2 CYB5D1 RPIA PSMC3IP PDE7B C1orf115 HPCAL4 ZFP41 IL18 ZNF805 MRPS34 ZNF394 TGFBR2 INTS12 UBXN1 TRAM2 RPL27A CTDSPL EPN3 AARS1 ZKSCAN2 RPS15A TAF1B KCTD13 AURKB ITPRIPL1 ETHE1 SLC22A8 C6orf62 TMEM115 TMEM33 RPS16 NCAM2 TTPAL PET117 OPA3 TET3 FEM1A MSMP C6orf52 NUDT9 ACAD10 ZBTB4 CISD2 DNMT3B LANCL3 EPM2AIP1 HMGA1 BCL9L BAK1 CCDC97 CAVIN3 CLDN19 UBL4A PIEZO2 TMEM81 METTL25B RPS27A THOC6 GPR75 NOA1 HCK TRIM26 BLOC1S4 CCDC77 SERTAD2 SELENOK FAM43A PPM1K RAP2B SLC25A43 MYO3A CCDC127 PDSS2 PPARD REPIN1 RAB3GAP1 TRIM5 UXS1 URGCP SERPINA11 PGAP4 RPA1 TMEM127 PRSS1 TNIP1 NOB1 TMEM167A ZNF560 NALF2 INPP5A GNG10 DUSP18 RIT1 ZNF729 HERC6 SLC35D4 ISCU TMEM256 ZNF860 DEGS1 ZNF543 NCAPH INPP5D SLC66A3 PIK3C2B TK1 DOCK4 OTUB2 TRIM4 KLK6 GALM CPEB2 IDO1 MCM7 PLCL2 KLK8 ZWINT IRS1 TOMM20 SOCS6 PCYT1B DIP2A ZNF354B ARL6IP4 CMTM8 CHMP5 MRAS NUP107 POLE BCL2L13 RHOQ KCNMB3 ATXN1L RIPK2 FZD5 AKR1A1 MAST4 DPH2 NSA2 PXDN CAD CAMK2N1 RAE1 PHF12 BOLA1 ETFA ADAP1 RSL24D1 ZNF678 RACGAP1 TBKBP1 ZNF672 APPL2 RAB38 POLA1 CTXN1 TEFM MITD1 H2BC11 STON2 UQCC3 NXPE3 AHCY ST6GAL1 DNAI3 PRUNE1 C1orf116 ING2 LRFN3 ZNF721 L3MBTL3 HHIPL1 SRSF5 DUSP8 ZKSCAN5 FAM89B TPPP2 ANKRD49 ACSL1 SDF2 IRF2BP1 NUDC RASSF6 TMEM150A TNFAIP1 CFAP68 NOPCHAP1 SIAH2 PPP1R3B ZNF786 CDC42EP1 CORO2A VPS11 SPATA2L SESN1 CEACAM1 ATP1B3 EXOC8 RGS3 TUBE1 PDP2 DNTTIP1 COPG2 FHL3 ZBED8L ZNF25 UHMK1 PDE9A YIF1A TRIM41 ZNF792 ZFP36L2 INPP5E INKA2 USP30 TATDN2 SESN2 ZNF142 SLIT1 SAMD5 ITGB4 HOXB13 DPM3 TRIM62 ACVR2B PAQR4 SCARF1 RFC5 ABRACL EIF3G MID1IP1 RAB17 CFAP251 FAHD2A HILPDA PATZ1 HMGN4 TMEM168 EIF3M SOX4 KCNRG CLDN4 NMRAL1 PITX2 CHTF8 MARVELD1 ARRB1 GNPDA2 USE1 NKX3-1 MRPS18C TWNK ZNF264 C1orf74 NDUFS6 ZFAND5 SBK1 BUD23 NUTM1 STAT2 NCKAP5L NSUN4 CDKL4 PPP1R3E MCRIP1 MIEF1 ZBTB45 MECP2 CHCHD4 KLHL9 DCAKD SLC60A1 MTHFD1 CPTP ZNF217 SMIM15 KBTBD3 CARS1 UBN1 C1orf210 CDKL5 KRT80 CRIP1 SGPP1 CETN3 SIRPD CDCA3 MYORG EDEM3 TMEM14C FIGNL1 GPCPD1 POLR1E CPEB4 BCAS3 RGS5 NAIF1 ZNF816-ZNF321P PDE6D HMGN2 MACC1 RPS5 ZNF629 PPP1R15B TMEM53 DBNDD1 B3GALT1 BRMS1L SYT14 TBPL2 PURA NEU3 NR4A1 INTS2 NONO DYNC1I2 PDE10A ANAPC13 PLEKHG6 DTX3L LACC1 TRANK1 HIVEP3 BCORL1 EIF4A2 STARD5 TTC9C ZNF618 BPNT2 NIPA1 EFNA4 PLEKHM3 RPL13 POMK EOMES TSPAN18 FGFRL1 EHHADH HNF4A ANAPC16 IQUB RGS10 EFNA3 GNG7 NAP1L1 SERPINA9 SEC22C TMEM39B NKAPD1 TMEM170A SNTB2 PELI2 LRP10 GASK1B BAMBI BZW2 STIP1 PAG1 DPH5 ATXN7L3B LMNB1 CIBAR1 SERP1 LITAF MTIF2 CDK6 FBXO41 USB1 PIGV TP53RK TIGAR CD180 WDR49 TMEM17 EEF1A1 RNF25 IL40 VPS33A MTBP TYMS LAMP5 SIGMAR1 NRARP WAS ZBTB34 ACSM3 ZBTB7C SAMD12 OXA1L ZNF48 KLF4 NHEJ1 PANK1 ANXA5 PCBP4 LMX1B NCAPD3 CPA6 DTD2 GNPNAT1 POLR1H TBC1D22B AMMECR1L GCM1 LIAS TRMT13 RBAK GABPA ERAP1 ZNF37A WNT7B ZNF277 SPRY2 TOP1 ANKS1B ASF1B CIART PURB SOWAHC ZNF75D DDIT4L CHSY1 OSR1 ZNF502 PRC1 SNRNP200 RPS29 PLEKHB1 RTL6 BMP4 PNMA1 TMEM95 EIF1AY AMER1 ANGEL2 SRP68 RGMB TMEM170B INAVA WDR77 CEP85L GTPBP8 SPRING1 IGBP1 RREB1 SLC39A5 METTL3 MAP3K13 RNF122 DNAAF2 CR2 BEX2 RIBC1 DUSP19 RPL32 ZC3H12C TRIM13 NDUFAF1 SLC23A3 ADPRM NQO1 COG7 SNX31 DIXDC1 SPAG8 FBXO45 NR4A3 DTD1 PFKL ARHGEF4 NAT9 CPSF4 CDC16 RPL23 PDGFA TINF2 BCL3 CLK3 FHIP1B RNF11 NUP85 SFI1 FAM81A MYL6 HNRNPL SEMG1 METAP1D PLCG2 SMIM20 CHST6 THAP4 DUSP6 ZNF619 USF1 EFEMP1 LATS2 HEMK2 GPN2 ZNF100 ANKRD33B MARCHF8 ACTMAP CCNB1IP1 DYRK2 FANCE FGF19 RNF44 SRA1 ZNF460 AIRIM UGT1A4 ZC3H10 CRTC3 MCM3 TBCD CRACR2A EIF3E NLGN2 RABGGTB ENG BBS5 THAP11 GATAD1 CHST3 ALYREF ZNF688 KIF2C C6orf47 NUDT7 ACLY ZNF699 RAB4B RBM5 PHB2 CMTR2 TEX29 PAPSS2 PI4KB CPPED1 TXNRD3 VN1R1 MEGF9 HDX PUS3 ST3GAL5 ZBTB5 RPN1 COX7B PDGFC GBA1 LCMT2 PCNA MCC VGLL3 ZBED4 TARS3 SCARA3 CCDC92 RNF19B PEX12 HOXC4 CACNB2 MTX3 YOD1 CRX CORO6 RPAIN ST6GALNAC5 MPLKIP FAM171A2 ZBTB7A PEX10 ZBTB37 MEPCE FANCA RPL36 NSMCE4A RHOJ CYTH3 SYT17 COX19 RPL27 RASEF IMPDH2 KLHL15 GPR63 DAPK1 WIPI1 ZSCAN12 ZNRF3 PLEKHH1 BET1L MLH3
